Paper: PMC4999373
Source: Rummagene, which extracts columns of genes from supplementary tables. Genes are given as human symbols even where the study used another organism, and not in the table's order.

Column: 10195_2016_Article_396.nxml--Outer_pedicle_width
Caption: Our sample included 6**3**  Outer pedicle width of the subaxial cervical spine pedicles of Arab adults (N = 99; 990 pedicles)NC3<4.5 mm≥4.5 mmC4C5C6C7
Genes (5): C5 C7 C6 C4A C3
